Paper: PMC11959054
Source: Rummagene, which extracts columns of genes from supplementary tables. Genes are given as human symbols even where the study used another organism, and not in the table's order.

Column: fphar-16-1480844.nxml-TABLE_1-Gene_name; fphar-16-1480844.nxml-TABLE_2-Gene_name
Genes (5): GAPDH, IL6, JAK2, STAT1, STAT3
